Gene lists read by software from the paper's tables and supplementary files (Rummagene). Names were converted to human gene symbols, whatever the organism studied; row order is not kept.

Genes (97): ACSL3 AKT1 AKT2 AKT3 AR ARAF ATF4 BAD BCL2 BRAF CASP9 CCND1 CCNE1 CCNE2 CDK2 CDKN1A CDKN1B CHUK CREB1 CREB3 CREB3L1 CREB3L2 CREB3L3 CREB3L4 CREB5 CREBBP CTNNB1 DBI E2F1 E2F2 E2F3 EAF2 EGF EGFR EP300 ERBB2 FASN FGFR1 FGFR2 FOXO1 GRB2 GSK3B GSTP1 HRAS HSP90AA1 HSP90AB1 HSP90B1 IGF1 IGF1R IKBKB IKBKG INS INSRR KLK3 KRAS LEF1 MAF MAP2K1 MAP2K2 MAPK1 MAPK3 MDM2 MTOR NDRG1 NFKB1 NFKBIA NKX3-1 NRAS PDGFA PDGFB PDGFC PDGFD PDGFRA PDGFRB PDPK1 PIK3CA PIK3CB PIK3CD PIK3CG PIK3R1 PIK3R2 PIK3R3 PIK3R5 PTEN RAF1 RB1 RELA SOS1 SOS2 SRD5A2 TCF7 TCF7L1 TCF7L2 TGFA TMPRSS2 TP53 VDR
Column: 41388_2020_1429_MOESM6_ESM.xlsx-supplementary_table5-Genes
Caption: Data Set 5

Paper: PMC7515832
